Source: Rummagene, which extracts columns of genes from supplementary tables. Genes are given as human symbols even where the study used another organism, and not in the table's order.

Genes (63): ADAMTS2, ARHGAP29, BRINP1, CACNA2D2, CADPS2, CAMSAP2, CCDC3, CD151, CDC42BPA, CNST, CPED1, CPNE3, DPYD, EFTUD2, EGLN3, EIF2B5, EPHB1, FANCD2, GOLGB1, GOLIM4, GRM8, GTF2H1, HES1, HPS3, KCNK12, KNG1, LARGE1, LIMS2, LTBP1, MET, MGMT, MSI2, MYOM1, NAALADL2, NAPEPLD, NOVA1, OPTN, PDLIM1, PLCB1, POMT2, POT1, PPM1E, PPP2R3A, PRKAR2B, PUS7, RDH10, RNF123, RNF141, RYK, SDC2, SELENOF, SEMA3A, SFXN1, SLC44A5, SPEN, SPSB4, SUMF1, TGFB2, TGFBR3, UTS2B, VOPP1, VTI1A, YDJC
Column: MDS-37-2345-s001.docx-0-Gene_ID
Caption: We identified 88 variants genome‐wide that remained after filtering was performed (see Supplementary Table **S1**)  Table S1. Mutations identified in the Amazon parrots that met selection criteria  Click here for additional data file

Genes (65): ADAMTS2, ARHGAP29, BRINP1, CACNA2D2, CADPS2, CAMSAP2, CCDC3, CD151, CDC42BPA, CNST, CPED1, CPNE3, DMD, DPYD, EFTUD2, EGLN3, EIF2B5, EPHB1, FANCD2, GOLGB1, GOLIM4, GRM8, GTF2H1, HES1, HPS3, KCNK12, KNG1, LARGE1, LIMS2, LTBP1, MET, MGMT, MSI2, MYOM1, NAALADL2, NAPEPLD, NOVA1, OPTN, PDLIM1, PLCB1, POMT2, POT1, PPM1E, PPP2R3A, PRKAR2B, PUS7, RDH10, RNF123, RNF141, RYK, SCUBE2, SDC2, SELENOF, SEMA3A, SFXN1, SLC44A5, SPEN, SPSB4, SUMF1, TGFB2, TGFBR3, UTS2B, VOPP1, VTI1A, YDJC
Column: MDS-37-2345-s001.docx-0-Human_ortholog

Paper: PMC9772200
